Source: Rummagene, which extracts columns of genes from supplementary tables. Genes are given as human symbols even where the study used another organism, and not in the table's order.

Genes (2339): MORC3, ADARB1, DNAJC5, CNNM3, FAM20B, HPS5, GIT2, ATP6V1A, AACS, PLK1, FAM120B, PLXDC2, USP43, PXYLP1, SPG11, IRAK3, RTN3, STIM1, COL1A1, XRCC5, SYK, MAPK4, RNF13, PTPN14, SYNGR2, PRKD3, PRDM15, PDIA3, ANKDD1A, PI4KA, TMEM71, SLC71A1, BCKDHA, MAML3, MYO1F, TMEM245, MAPK14, MCM3AP, CDC25A, TRAP1, PPWD1, PTPRM, DIAPH1, ILF2, COL12A1, TOMM6, RSRP1, TICRR, SLIT3, ADAMTS19, BACH2, CNKSR3, BRCA1, UEVLD, PDE8A, INTS9, MAST2, MIER2, SMARCA2, MASP1, PIF1, CDHR5, RNF10, TRAK1, MPZL1, RYK, TMTC1, MAPK8IP3, DNPH1, TRMT2B, FBXL5, TMTC4, CCT7, HIRA, SLC20A1, PRDM11, USP45, RACK1, KIRREL3, ZNF516, RPS21, VGLL3, EARS2, CPEB4, ARCN1, DKC1, H2AC14, SUPT3H, DOP1B, KRT81, EIF3E, SBNO1, FAM13B, RPL10A, RALGAPA1, GOLGA4, DENND4A, TLE3, TMEM131L, PAN3, LIN52, IKZF1, DERL1, NUP54, TAOK1, RPS5, SLC25A24, PRRC2A, ITGA3, SEL1L3, CTPS1, MAST4, FAM168B, CEP295, ANKFY1, NRG1, SLCO5A1, SOD2, SUMF1, PAIP2, BFAR, TIMM23B, MPP1, SLC39A9, FERMT2, ARHGAP35, POLA1, MFN2, AATF, ZNF91, PEX1, CARHSP1, MMADHC, FAM107B, XPO5, LYPLAL1, SLC35D4, DLG5, ZNF85, STAG1, MTPAP, EED, TRAF3, CYP26B1, TDG, ERI3, ZNF398, TNFRSF19, AHNAK2, CSE1L, EGLN3, RPS11, IFI16, RGS10, KRT8, PBRM1, PDCD10, PSD3, POC5, ELOC, SLAIN2, ANKRA2, WDR37, DEPDC1B, VIPR1, SLMAP, PKIG, CREB3L2, ATL2, TTLL7, ZNF215, PHLPP2, CHP1, UTP18, NINL, PROSER3, ZNF875, CHD3, HIP1, STIL, CEP43, SCARB1, LRRC43, PPIH, LIG1, PPARG, RIC1, HSPB6, SIMC1, ABR, COL6A2, PSEN1, CNOT2, UBC, PCNX4, KATNA1, CSPP1, PIGL, NFRKB, SHKBP1, FBN3, PHACTR4, TLE4, TAF6L, POFUT1, HIPK3, DOCK11, PTPRG, SHROOM3, PITRM1, SCAP, ABCD3, NR1D2, CCDC13, RPS17, PRDM2, RPS14, NUP88, TARS2, DGKA, HNRNPF, XBP1, INSR, PSMB4, HSPB1, JAK1, GRN, BAX, MAP3K5, TUBA1A, ARHGEF12, SUDS3, LY6G5B, LIN54, DUSP3, MICAL3, ARL1, TYMS, PER2, TADA1, NOM1, ITPKC, DENND2B, DOCK6, NFATC2, LRRIQ1, CDKAL1, IFT46, PIAS2, ARSG, FBLIM1, ZMYM2, SELENOI, LRIG1, B4GALT4, VEZT, UNC119B, COG3, VEGFC, AVL9, PUM1, TRIAP1, MXD4, FBXO9, AARS1, IGSF1, PPP6R1, GLE1, MLH3, GNB4, MANBA, AAMP, RARS2, KAT7, RPL34, CAPZA1, APOOL, RAC1, SLC12A7, PRDX6, GK5, TRAPPC9, WDR4, DHRSX, VAC14, RAD18, GINS1, RPS19, CDC40, LFNG, LIMS1, AFG3L2, LONP2, FSIP1, NEURL4, ALS2, QSOX2, AGO3, G6PD, CCDC91, TMX1, RPUSD3, CLIP2, IQCE, DENND10, RFX8, SRRM1, ERGIC1, HYCC1, NUP93, LIN9, PRKG1, FSD1L, VPS72, DNAAF9, AHCTF1, ITPR3, UAP1, CTNNA2, RFC4, DCLK2, CDKN1B, XRN2, ZMIZ1, IPO11, RPL18A, MAPDA, SMPD4, EFEMP1, PIKFYVE, A2ML1, TRIO, NES, SSH2, PCDH7, DCTD, LRP8, PLEKHG4B, EIF2AK4, WDR25, SORT1, NDRG3, RNF111, RIN3, FBXW9, RPRD2, LRRK2, UCP2, NCKAP1, RTF1, PMS1, UCK2, GLIS2, TMEM50A, SEPHS1, CCNB1, TRIM2, DCBLD2, FAM53B, UNC5B, CIT, PLOD1, ERAP2, EFR3B, MYL12A, ZNF706, CPLANE1, RBCK1, VPS13C, BDH1, ZDHHC15, DAP3, ATRIP, INSIG1, SLC20A2, BRSK1, ECSIT, RBM23, NOP56, DEPDC5, LITAF, ZFC3H1, MAPK6, ARL8B, SLC25A16, CATSPERE, ULK4, ILKAP, HOOK2, PRELID2, IBTK, BRIP1, ATP13A1, EP300, MRPS24, TRIM11, KIAA1549, TRRAP, MAP3K11, GCSH, CDC27, RASGRF2, ZNF483, SBF1, PTPN13, PC, NUP107, BLTP1, KRT14, ITPR2, COPA, ERC1, ZDHHC5, PDE4D, FIG4, PAPSS1, DDX5, GPC1, IL15RA, DCAF17, CATSPERD, ZNF524, ARHGEF18, PKD1L2, ZNF10, PSEN2, DHX35, PIGN, TMTC2, METTL25, CEP20, DSTYK, QSOX1, SCUBE3, ALG1L2, COL26A1, IPO9, CYTH1, CANX, CEP83, DOCK2, ASAP1, PNN, GDI2, YY1, AFF4, TGFBR1, RAD23B, DPP10, STAMBPL1, PITPNA, KRT7, SERINC3, ARHGAP11B, TMEM225B, SLC43A1, SCMH1, NEK7, TGFBR3, FRMD4A, PMS2, GTF3C5, LCLAT1, RPS12, HSF4, LARP1B, ATP5PO, SOS2, IL21R, UGT8, RAB3GAP1, INTS6, KIAA1328, SPIDR, PARN, C1orf122, PDK1, SMPDL3B, SUPT5H, ARID1A, CCT4, TMEM259, SLC4A7, KIAA0319, PTGR1, PPA2, MTMR2, RPA1, KMT2C, SERF2, GFPT1, S100A10, ZNF75D, MET, EIF2S2, FKBP5, CFLAR, SLC38A10, EPB41L5, TP63, MED16, FOXN3, WDR41, ACTN2, CLSPN, EFCAB13, SCAMP1, CLEC17A, CSMD2, TUBA1C, S100A2, C1orf54, ZNF420, BANP, COG5, MOCS1, SLC5A6, DTWD2, NCOA2, RRP12, CRIM1, DGKE, LAMTOR1, SETDB1, SLC19A1, CHEK2, LRRC49, UBXN11, PTPN9, IFNAR2, SAR1A, MYOF, ACTB, PDE9A, WASHC2C, ZSWIM5, H2AZ2, SMARCA4, GEMIN5, RNF34, TBP, CFAP44, MYB, NBAS, RUFY2, PEX13, PGAM5, GNA12, HUWE1, PLPP1, MICAL2, ZBTB8A, MCOLN2, SLC17A5, ZNF169, HMMR, PPP3CC, PPP2R3C, PFKP, TBC1D9B, AKAP10, TTLL13, PCDH9, SCFD1, BAIAP2L1, ZCCHC7, ATAD2B, RPRD1A, CDC14B, CYP2S1, CYC1, SLC71A2, ICMT, ANKRD17, DCAF5, GOLM1, MAST1, LSM14A, RAPGEF2, ARMH3, PAPPA2, GTF2I, PPP2R5E, EWSR1, TMCC1, RABGGTB, ICA1L, SDHC, GPX2, RAI14, IQGAP3, CDYL, CACNA2D3, PTPRF, CCDC47, ABHD3, DNM1, CFAP251, SPIN1, SSX2IP, CTNNBIP1, UBAC1, GADD45A, HSPA4, ADAR, AMFR, EEF1B2, TALDO1, ANXA4, ACVR2A, TNC, ZNF787, ZNF236, GATAD2A, CSTF3, ANAPC2, DLC1, ZZEF1, QRICH1, MOCOS, RPS16, RERE, RPL12, LRCH3, BRCC3, GLT1D1, PPIG, EIF4A1, SLC10A7, PNPO, POC1A, KIF15, TRPV2, CUL7, NDUFB11, CAT, TIPIN, PRRX1, ANKMY2, FBXO7, DDX41, CNOT10, BMP1, SMC1A, SYNC, MFSD8, ZC3H4, HSPG2, MPP3, NCOA6, MSR1, BCL2L12, VPS53, SETD5, SATB1, TNPO3, LIG3, EIF6, KDM5B, SNX1, ANAPC5, NAA40, ANP32E, FKBP1A, EML5, SDF4, KRIT1, EPG5, SPRR1B, MEMO1, FBXL16, RCBTB1, ACAD11, KLHL2, ILF3, RASA2, ZNF800, SLC30A5, USP32, PIK3CG, AK2, SLC9D1, NECTIN3, USP50, FASTKD1, RPS4X, CCND1, ERCC6L2, TRAPPC8, HERC6, EIF4G3, SGMS1, CHD9, PABPC1L, HEATR5A, TDRD3, H2AC12, AKR7A2, EHBP1, DPY19L1, ALG1, NPLOC4, SLC26A7, SGPP2, UBAP2L, SIPA1L1, ASPH, AMBRA1, ANKRD11, XYLT1, SUZ12, CD37, MLF2, ALDH8A1, YIPF1, USP42, KIF26B, IFNLR1, HDAC3, HIVEP3, AGRN, ANO5, ANKRD28, S100A16, TIPARP, FIBP, EXOC6B, FAM114A2, PPHLN1, FARP1, WWTR1, TASP1, ZCCHC2, PITPNB, VPS51, RPL13, EMC3, ADAMTS7, COL17A1, VSIG10, POC1B, TCP1, SNAP47, RNPEP, WRNIP1, HECA, PLXNB2, ACTR3, STX6, CCDC138, POLD1, HBG2, ACTG2, MYO9B, ATPSCKMT, GTSE1, MYO9A, ACER3, MESD, H4C9, NTRK1, TECPR2, IRF1, DROSHA, LGALS3BP, DFFA, TMEM39B, MGA, DCAKD, DIP2B, SNX19, CASP8AP2, VDAC2, ANKRD13C, GAS2, ST6GAL2, RPAP2, MRPL2, WAPL, MTCH2, MBNL1, RAD51C, HSPA5, SEC13, GSK3B, SLC7A1, UBXN4, TMEM258, SRRM2, SLC4A4, AFTPH, INTS8, WDR59, TTLL1, DDX11, MLXIP, ZNF133, ATXN10, ROBO1, MTHFD2L, LAPTM4B, EYA3, RPS20, CACNA2D1, GTF3C1, EHD2, DNA2, ELMOD3, NQO2, DENND3, PTGES3, ZMYM4, NCOA1, TRERF1, METTL17, PPP2R1A, PPP4R3A, CAMTA1, SLC25A26, MAP2K4, EAF2, LPAR1, RPS3, ZBTB49, PARP2, PRPF3, RNF123, DMD, KLRG2, ZBTB35, OTULIN, BBS2, ZFAND3, EML2, SH3PXD2A, AAAS, ZNF544, SLFN5, GGT7, CREB1, ATP5MC2, BPNT1, EHMT1, GAS2L1, C17orf107, DNAJA2, CREM, NOLC1, EPSTI1, QTGAL, DENND1B, LPIN1, CCDC134, TMEM165, ELP3, VPS13B, WAC, CHAF1A, NPHP4, POMT1, FAF2, THUMPD1, SEC61A1, LAMP1, FBXL13, LEPROTL1, ADGRA3, CBS, MAP3K4, KCNQ5, RASGRP1, USP13, ZEB1, EIF2A, AKR1A1, ZNF423, TRIM35, COA3, SNX27, ZNF12, DDX18, SLC38A1, KANSL1L, NARS1, ZUP1, PCID2, SEMA6A, SLC39A10, CCL24, RELB, ZMYND11, COBL, SLC35E2B, B3GLCT, COL3A1, CD109, SPECC1, PELP1, PDLIM1, ACOX1, BMPR2, GPHN, KRT5, P2RX1, ARMC2, ETFA, ANKRD44, NUCB1, GMDS, PDIA6, FAF1, WDR27, SATB2, TMC7, SLC26A11, RPS8, ARF4, PGLS, WDR44, TRPS1, RNFT2, FANCD2, CC2D1A, CHMP1A, SDC2, SCML2, AFF3, COPG1, CTNNB1, LRP5, GRINA, CCNB2, PPIL6, ATP8B4, COG6, GABRB3, ARIH1, MEF2C, SLC8A3, CACHD1, ABCC1, USP14, PSMB1, HIPK2, KIF2A, WASHC4, AIG1, ANAPC7, NAV1, AP1M2, STAU1, UGGT1, MRRF, BIRC6, ZCRB1, PPP2R2D, IQCK, ATP1A3, ADAM19, TMSB10, CINP, TRAF5, TMEM181, GJA1, CCZ1, FGF14, GPBP1L1, PCMT1, SMARCAL1, SMU1, EMSY, FSCN1, LRBA, TRAM1, HCFC1, ZNF277, AFG2B, HAUS4, RAPGEF1, KIAA0319L, DEPDC1, UHRF1, ERBB3, WARS1, GABPB1, SYT6, TTC28, TENT2, TXNL4B, ENOX1, IMP4, SS18, KLF12, TPRA1, SLC25A43, ALMS1, DST, MICU3, SPG21, KDM3B, SNX13, KCNH1, RASSF2, DACH1, SYNJ2, ARF3, COX7C, KPNB1, HACE1, STAT2, MID2, TTC27, STAT5B, POLR2A, VTA1, MLLT11, DDX31, SORBS1, ABHD2, ZNF362, BMP2K, HBG1, METTL9, KDM4B, THBS1, MAPK1, EIF3B, ATAD5, STX12, ARL6IP1, EVA1C, SLC37A3, EPS15L1, ARHGAP26, CHAF1B, MRPL38, NAV2, RBL1, RBM3, NASP, KDM4C, PHC3, EP400, PREX2, BMAL2, SLC35F2, ANKRD36, RPL27, TOP3A, NUP98, USP25, SLC25A36, PIK3CB, RGS20, RCAN1, SNX11, ATP8A1, PASK, DNMT1, GRWD1, AHCY, RUVBL1, HSD17B12, PRPF8, MBNL2, FSTL3, ROR2, DCLK3, DENND1A, JADE3, TMEM50B, NCAPH, USP1, ADAMTSL5, CABLES1, CARF, CTH, MCM5, HACD1, SLC8A1, DOCK7, UNC5D, PHTF2, RAB2A, ARHGDIB, MIMS2, SMARCB1, HDAC5, H2AC15, ORC2, CCSER1, RAB5IF, AGPS, CRY2, ADAM9, LIMK1, DBF4B, TTC1, EDEM1, CAP2, CEP78, KRT19, RPS15A, NEK11, SUGP1, ZYG11B, CCSER2, MON2, MRPS10, CYP24A1, ICAM1, ZNF148, ATP2A2, SH3D19, STAM, PCGF6, NCOR1, ABL1, UBQLN4, IL20RB, ARHGAP17, ATP2B4, WDR43, AREL1, SLC29A2, ACTG1, GPR180, SEC62, MED13, DYNC2I1, EIF4A3, RANBP10, BCAR3, ZNF512, MINDY4, STXBP5, RHOG, TTBK2, WDR7, KCMF1, TCF4, KHDC4, RNF170, RNF169, RPS2, PRRC2C, KIF16B, RASSF8, CANT1, SAT1, RPL35A, VWCE, UBE2G1, OTUD4, NSMCE2, ZNF292, EXTL3, PHF20, FHIP1A, NIPSNAP3A, EIF1, SMAD6, ARHGEF7, B2M, LILRB3, GPATCH1, ALDOA, DENND2A, PKM, SLC13A3, SEPTIN9, MTO1, CNN2, ANKRD46, PLCD3, C6orf136, TIAM1, STXBP3, SKA3, PRRC2B, PRKCB, PAM, TULP2, ZFHX4, BRF2, NR5A2, DYNC1LI1, CERS5, PHC2, PATL1, RBM5, PEX6, MCM3, CD300LB, ANGPTL4, TMED2, SERINC2, TPT1, PRSS12, ABCB10, ASPSCR1, RALGAPA2, FKBP3, PTP4A2, ADAM22, GSPT1, ARPC4, TBX19, MIMS1, SLC25A17, CS, ANAPC1, TRIM69, YTHDC2, PDXDC1, CIB2, DCUN1D4, FBL, TMEM209, ACTR3B, NID1, MIDN, KPNA3, ZDHHC20, SARNP, BUB1B, PHF14, DRC11, GCH1, ELP2, CNIH3, APP, GSR, VDAC1, SEC31A, SNRNP200, P4HB, PDGFRA, MYBL2, EPHX2, TBC1D1, SLC66A2, CNIH4, CEP72, MAN1B1, EIF2AK1, C9orf85, PRKCA, FGD6, RPN2, TOM1L2, NPRL3, PPIA, BNIP3L, VMP1, ZNF627, TUSC3, ANKRD42, ZC3H13, EIF3M, TDP1, GGCX, RELL1, KIF7, USP54, RNF144A, PRKDC, MSANTD3, ZSWIM6, NUP214, SPATA13, MFNG, BACE2, HIBADH, RBMS2, ITGB6, DYRK1A, MTFR1, RNF24, WIPF1, LIMK2, NOX4, COX8A, DMAC2, PDSS1, ATOX1, CNOT7, NCAPD2, COG2, SHOC1, CLK2, STX1A, GCN1, RPL29, GPR137B, SFI1, RPL8, HTT, SCAF4, GYPC, ZNF717, SEC22A, ECT2, EPHA3, CCM2, UBE2F, PPT1, ZNF274, CCT2, GSTP1, NCAPG2, B4GALT6, BNC2, LPP, ERGIC3, ERMARD, KIZ, TCN2, PTBP3, NDUFS3, CSRP1, POLN, SHC2, AP2M1, INSYN2A, OBSCN, ACACA, JAZF1, ITGB5, PIGU, ENO1, DDX27, GLUL, NUSAP1, PSMB3, ARFGEF3, NOP14, SMIM19, KIF24, G3BP1, MDFIC, PDE3A, DENND6A, NEO1, RBM27, DLG1, BACH1, TBC1D12, SPPL3, CD53, CDK13, SPATA6, AFAP1, USP9Y, MDH2, NF2, ICA1, PDZD8, GPI, FAM216A, ORC5, DOCK10, INPP5D, ZDHHC4, MTUS1, SEPSECS, TRMT10B, RBX1, SEC24B, TTC17, PPP3CA, COX4I1, SMYD3, CAMK4, MIER1, SLBP, SETD2, ALDH18A1, C4orf36, RPL5, PLCE1, EIF3I, MRPS35, NUP155, APBA1, COL6A1, STK40, GNAL, NRL, PPP6R3, UBE2L3, MSH6, LYN, RAB34, INTS4, POLR1A, FEM1C, UBAC2, FASN, STX17, TPST2, CEP104, C6orf132, SOAT1, IFT172, EXOSC4, KIF18B, ZMAT3, FLNA, NME7, AP2B1, PPM1H, NXN, GRB10, ZNF134, BTBD9, YEATS2, YTHDF1, ARPIN, NUP153, DDA1, NFATC3, HIF1A, CIZ1, UBAP2, HINFP, CDS1, TMEM38B, EML4, TGFB1, TAF2, PHLDB2, PLOD2, PIMREG, NPAS2, CDK4, LYPLA1, NMRAL1, PHC1, NHS, PECR, NEK6, ACOXL, YY1AP1, HEATR5B, TM7SF3, CCDC124, NR3C1, MAP3K9, UBE2Q2, ZNF652, SMARCC1, DHDDS, YLPM1, ABCC4, AP1G1, AXL, PIP5K1A, HECTD1, CNIH2, KCTD20, TAF12, TXNDC11, NFAT5, USP8, VPS26C, DDR2, RPS29, FOCAD, MARCKSL1, ALDH3A2, SEMA5A, COL4A1, TOM1L1, LRP6, IL12RB2, CHD7, ABCC2, ANXA2, RGPD5, KATNAL1, COX5A, MTA3, PSMD11, UBQLN1, ATG7, KDM1A, PAK1IP1, AMD1, DONSON, TM9SF4, RPLP2, CELSR1, AASDH, PUDP, RNF4, NUFIP2, PPM1B, UBP1, PCNX2, FLNB, NEK2, GRIK5, BCAT1, CDK5RAP2, GARIN1A, MEIS3, TC2N, SND1, ERO1A, CMPK1, OGDH, CBFB, DTL, COG7, NFX1, TLE1, SLC47A1, NFAM1, APBB2, RAPGEF5, TOLLIP, GRM4, LMNB2, VPS37A, ZNF45, POLR2G, ZNF559, CEP95, ITGAV, PKP4, SAMD3, PRKAR2A, MVK, MAD1L1, SARAF, KRAS, SNX5, DPP8, TIMM10B, CLASP2, EIF3K, CASK, SMG1, C2orf42, ARMC8, RC3H2, MEA1, PUM3, EPCAM, ECSCR, ZNF607, PIP4K2A, CRISPLD2, XPO4, RSL1D1, TTC7B, UBE3D, NRIP1, TMEM39A, SLC16A1, SMAD4, THAP4, PRPSAP2, FHIP2A, USP22, ABHD6, MYBL1, TRIM62, TMC6, AZIN1, RANGAP1, SAMD11, TRPM4, TMEM91, CREB5, PRKCI, OTUD7A, CLSTN3, TINAGL1, ATP2A3, PIP4P2, CENPS-CORT, NEIL3, ACADM, RPL7A, ZYG11A, TULP4, EDA2R, RIT1, ARID4B, HP1BP3, TENM3, PHRF1, SMURF2, ECE1, HDAC6, SFXN5, HBA2, DEK, SLC36A1, ENOX2, HGD, UBXN7, USP7, CCNC, ZNRF2, UNG, PAIP1, PCBP2, HPS3, CRIP1, S100A11, MROH1, NSD2, DNMBP, TBCD, PNPLA3, AIMP1, TMEM63A, MINDY3, YPEL1, STAU2, ALG8, ARFIP1, S100PBP, FAM193B, LUC7L3, BRIX1, BRD1, CCT8, BCL7A, NSUN2, ESPL1, TCEA3, MLLT10, TAF4, ANKHD1, MFSD12, PARP11, STXBP1, ATP6V0B, CHFR, KMT2A, TLR1, HIF3A, PSMA5, CHCHD2, POLA2, MRC2, PINLYP, USP4, ZNF154, HECW1, ERBB2, COQ8B, MRPL9, FLOT2, RABGGTA, CD226, MYH3, UBE2H, RNF216, WNT5B, NHLRC2, TSNARE1, KIF18A, UBR1, NT5DC3, GTF2E2, SFMBT2, TSPAN3, PRR16, KITLG, ODR4, TTLL5, EXOC4, CCT3, CLMP, RFWD3, VIRMA, PPP1R21, ATP9A, PTGES2, QRICH2, ABHD14A, NDUFS4, FBXO33, PARL, MCM2, UIMC1, EIF4EBP1, TBCK, SNTG1, ACIN1, BLCAP, NARF, UBE4B, LRPPRC, TIMP1, DNAI4, EZH1, RNF138, ZC3HAV1, WTAP, CABIN1, SLC3A2, LDB2, VPS35L, GPATCH2L, ASRGL1, ITGA5, NSDHL, STT3A, CORO2B, PABPC1, DHRS3, PPP1R12C, SOX6, INPP5B, HNRNPC, EPHA7, PHKB, UNC79, MDN1, KIAA0930, GOLGA3, GALNT2, DNAI3, ITGB2, MED1, NBPF10, PLCB1, HDLBP, ITFG2, INO80D, ARPC1B, FIP1L1, CBFA2T2, MINK1, POGZ, RAD54L2, ELF4, IST1, PLXNA1, TIMELESS, ZCCHC14, FBXL4, IMMP1L, SPOCK1, FNIP1, SETD7, ADGRV1, ATIC, RPL31, UBL7, AXIN2, VASP, DTNA, RPL37A, TGFB1I1, PAPPA, PIK3C3, UBE2E3, SAP130, CLNS1A, OPN3, NADSYN1, CRCP, MAP3K10, JADE1, CCNF, CDK14, ZNF217, MC1R, PIR, CARMIL1, CCDC149, SNX7, CFAP54, OGA, ADK, ZC3H18, NUP188, TSPO, POLL, FAU, ZNF197, UQCRH, TRIR, AP2S1, XPR1, YPEL2, UBAP1, PPARA, SPRYD3, PI4K2B, ATP2A1, PSAT1, CD44, ZCCHC4, ACSS3, TRDMT1, RAVER2, LDAH, SPIRE1, MTHFD1L, MT1E, PGGT1B, WIPI1, RHBDD1, OXCT1, PNKD, MMS19, RPS6, LDLRAD4, MSH3, GCAT, UGGT2, DHTKD1, WDFY3, H1-5, EFTUD2, RANBP1, FMN1, COPB2, ATP5PD, ATAD1, ZXDC, UMPS, GRK3, NDE1, SLC9A1, SPAG9, PTPRK, EPS15, FKBP7, MAP2K1, SHOC2, NCEH1, LMNB1, TADA2A, RAB6A, TMEM38A, RNF213, CC2D2A, MYL6, SSR1, NANS, KANSL1, ARID5B, HGSNAT, RHOT1, SCARA3, PHEX, KIF13A, ZFP57, ACOT11, AGO1, RPF2, SULF2, SYMPK, TANC2, MCUB, TMEM116, ATP1B3, GAPVD1, MAN1A2, PIP5K1C, RPL39, NRDC, FAM53A, SLC39A8, SDAD1, ZNF250, ZNF253, CCNY, NONO, CNOT11, SLC38A2, CEP350, PARP8, TAF1, LPAR3, NIPA1, KCTD3, RNGTT, TBC1D23, RNF38, EXOC3, TLK2, SENP6, NNMT, HYDIN, ANKRD36C, TIMP3, SLC30A6, BUD13, SEPTIN10, STT3B, FARP2, TVP23C-CDRT4, TATDN3, MED13L, CNOT9, ATP5F1A, NFIC, ASPHD1, CYB561A3, RUNX1, UNC45A, PTPA, NLK, PRIM1, PDS5B, BLTP2, RICTOR, CAAP1, THOP1, CCT6B, RUSC2, NKIRAS2, VCP, SCRIB, HECTD4, NNT, FAT1, SEC24A, SKI, PIGB, MAPKAPK5, WDR17, ZBTB44, ASAP2, ZC3H7A, YAP1, RDH11, PRXL2B, KDM1B, PTER, P2RX4, EEF1A1, LNPEP, SLC38A7, PDE1C, KAT6A, SCAF8, H3C4, NR3C2, SLTM, STK39, SPATS2L, ADGRL2, TRIM45, RPA2, SLC1A4, DYNC2H1, AGFG1, MUC16, AP4S1, PPME1, INTS6L, PBLD, ZWILCH, TASOR2, TOP6BL, BAZ2A, CAPRIN2, GAPDH, FUT8, TRIP12, PGD, RBBP7, CDS2, IL6R, ARL13B, SEPTIN11, RABL2B, PARP6, MPPED2, ITGB4, SLC35A3, ARNT2, TJAP1, TRA2B, LMBR1, FNDC3B, LGALS1, TBC1D14, SEMA4B, DUS2, NDUFS6, UBB, GON4L, PHAF1, FBXW11, CNOT1, MBOAT2, SNX14, VWA8, ZFYVE28, KRT16, TMEM164, WBP2NL, CHMP4A, TTL, PIK3R3, SLC9A8, TNS3, NFYB, PIK3CA, ATP5F1C, DYM, C1R, BBS1, CHST15, VCAN, ETHE1, AAGAB, FNTA, APBB1IP, SLC4A5, DRG2, HERPUD2, INO80, DIS3L2, SHISA9, ZDHHC8, LETMD1, PDHX, IRF2, ASH1L, TRIM24, FMNL2, PTCH1, TNRC6B, LAMA5, COX5B, TBL1XR1, CBL, USP34, XPO1, TPST1, AEBP2, GXYLT1, CRLF3, ARFGAP2, RMC1, EXOC7, ARID3B, LRRC34, ADGRL1, NCR1, SETX, WDR75, HSP90B1, LAPTM5, ST3GAL3, SVEP1, SLIT2, SLC41A2, COL5A1, SLC35D2, PPP1CB, AHCYL2, ZDBF2, ERP44, FAM120A, EMC8, MAML1, TFRC, TBC1D4, UBE2O, ARID1B, RSF1, AP3B1, LAPTM4A, ARHGAP1, NFXL1, ZNF782, SHROOM2, CAD, MAOA, CNOT6L, NFATC1, FLVCR1, SIL1, DTD1, RALGPS1, HYCC2, MRTFA, PNKP, SERPINE2, CENPI, MYH9, XPO6, DRG1, CTDP1, LDLR, R3HCC1L, GGA1, MCM7, METTL15, SLC22A23, ACVR1, TSLIG1, RBPMS, VGLL4, TBL1X, ETF1, SMN1, PRIM2, LDB1, FRAS1, MTRF1, CARM1, TPX2, SETBP1, PLXND1, RNF19B, BABAM2, VTI1B, ARHGEF9, NBEA, ATE1, CLTA, AAR2, ETNK1, SPTLC2, SENP5, NUP210L, DDX10, ANKIB1, CACNG7, ESYT2, KLHDC10, DYNC1LI2, REV1, NVL, CYP20A1, MAP4K1, SECISBP2, XRRA1, PPP4R3B, ZNF778, PPP4R1, H3-3B, GPT2, ARAP2, DDX50, GSAP, MLX, ZFR, CDYL2, WWOX, TRIM28, RPS6KB1, INTS2, MGRN1, FAM227A, TNFRSF21, DNHD1, GDPD5, FBXL3, AURKB, FOXM1, TCF25, NRF1, SUSD1, TRAPPC11, EIF2B3, RBM33, ZNF382, EEIG1, TANK, PTAR1, ROCK2, CRACR2B, CD74, CTDSPL2, JMJD1C, HBE1, SOX15, FN1, PRR12, XXYLT1, NPEPPS, FANCA, PCNX1, SH3BGRL3, PKNOX1, VAT1L, IGF2BP3, RPS27, AFMID, ADCY2, FCSK, DICER1, TMEFF1, USP48, RPL36, USP9X, TOR3A, FOXK2, PTK2, ITGAM, KLHL5, ME3, HROB, TNRC6C, MARCHF6, MYO15B, SLC1A5, HADHB, PTPN2, XRCC3, DCAF8, BUD23, GALNT17, VAMP3, DCPH1, POLR3E, NSD1, NAV3, MALT1, GOLM2, CLASP1, RTN4IP1, DOCK5, PLEKHG1, INTS3, AOPEP, POLH, FAM178B, DAGLB, PSMA7, NAA25, GANC, DNAJC7, CCZ1B, EDC3, SNRPN, MLEC, ATF6, CCT6A, NDUFAF6, PSPC1, YIF1A, PDE4B, PTTG1IP, NRIP3, PICALM, IFT88, ACAD10, UBR5, ECPAS, IRF4, UBE3A, BARD1, SLC25A25, DMC1, POLR3C, POPDC1, NFATC2IP, SH3RF3, CAPN2, FANCI, VAPB, HM13, BGN, SRP68, PALS1, ZNF618, SRGAP1, UTP4, IL4R, ME1, PLAUR, BAZ1A, CDH13, SNUPN, PPM1A, LARP4B, PARPBP, UBA2, SH2B2, ABCA5, ATF7IP, TBC1D19, RPS9, THADA, RHOF, RPS6KC1, SLC37A4, HERC1, CACNA1C, HS3ST3A1, FXN, HNRNPH1, LAMA3, MCU, SERGEF, URB2, CNPY3, IPCEF1, RFC2, DDX55, CADM4, PTCD3, GPHRA, USP3, CSNK1G1, FAM169A, AP1B1, SUN1, COP1, KAT6B, FGGY, KBTBD2, RAB11FIP4, HMGA2, GLG1, ATXN1, MPHOSPH8, THSD4, TET1, PARVA, DHX8, TMEM59, TMEM67, HAUS6, OAT, EEF2, BCAS3, BRAP, TM2D1, ZNF536, SGPL1, TIMMDC1
Column: 10565_2024_9918_MOESM3_ESM.xlsx-hyper_LCA_vs_ANT-Unnamed_21

Genes (219): CEP192, STK11, CEPT1, SLFN12L, VPS13C, AHNAK, CGNL1, SSBP2, CDC27, BCL2L2-PABPN1, CYFIP1, MAP3K4, REPS1, FLI1, SUCO, MPDZ, ELOVL5, ATF7IP2, PCNX1, SMN1, TTC33, SRPK2, COCH, FBLN1, LIFR, GPHN, VTA1, PELI2, ZNF783, ZNF77, TBC1D22A, DYNC2I1, ZFR, JCAD, SPPL2A, SNTG2, BMPER, ZNF652, RBM4, UXS1, SLC30A7, TNPO1, ST3GAL4, SMYD4, DNMT3B, MASTL, ATP11A, ARHGAP18, ANO2, PTPRG, KAZN, PRKCZ, GAB2, INPP5A, DOP1A, DNM3, TAF4B, RILPL1, MYCBP2, INO80, VWA5A, EVPL, PDPN, FADS2, MDH1, EDC3, NR2F6, ZNF236, ATG4B, TTC7B, UQCRC2, FOXN3, STARD9, BBS9, ANXA8, CDK19, RBM5, UTP6, MED13L, LYPD6, SOX13, ZZEF1, PKD2, RASA3, COQ8B, MYL9, LNX2, GMIP, NPRL3, RABGAP1L, FGD5, CNRIP1, LMO7, KLHL28, HP1BP3, IFT172, FBXO10, PPFIBP1, PCNT, PATJ, DDX6, RFX7, PEAK1, AGAP5, RIMKLB, TRMT2B, RBMS2, HMGCS1, IQSEC1, VPS11, PTK7, NSD1, AP4M1, CABYR, NCOA3, ADARB1, RBM33, ABL2, DYNC1LI2, STK4, NUP155, RPS15, RPA1, DPP3, ATG7, OGA, EPB41L2, VSIG10, MACF1, ZNF827, NFIX, GNA14, PRPSAP1, PGS1, CLIP2, WWC2, SMPD2, CHPT1, SMC3, FBXO11, WTIP, NOMO1, PDE4DIP, ZSWIM6, EPAS1, PAN3, AP3S1, AKAP17A, SPATA6, MTSS1, LRRFIP2, CRIM1, AGAP6, PDCD11, CHN1, DUSP22, ACACB, SLC43A1, ZDHHC7, ELF1, STAC3, CHD7, FAT4, POLQ, PCDHA13, ENGASE, EXOC6B, ING5, ABCB7, KCNK2, EP300, ACTG2, DRAM1, C2orf76, TP53INP1, COLEC12, PHKG1, CRKL, ACVRL1, CNST, FLOT2, PPL, PTPN4, COX6B1, MCM9, ASPHD1, ITPKC, LDLRAD3, STAC, AGPS, VPS53, PUM2, SUMF1, KLHL20, CTNNA1, PHYKPL, HDX, POLE, GSPT1, SREBF2, RIN2, GPSM1, ZDHHC11, KIAA1217, HDAC4, EPB41, PDLIM1, TRIM33, NDST1, DNAAF9, TJP1, NCAPH, CD2AP, MYH10, GALNT7, GPR176, CFAP44, ASAP2, ADGRB3
Column: 10565_2024_9918_MOESM3_ESM.xlsx-hypo_LCA_vs_ANT-Unnamed_21

Genes (1021): MRRF, TEAD2, NALCN, PLPP2, DPP8, TTN, MROH2B, MYH14, PPIC, HNRNPA1L2, PDIA3, SEZ6, CCM2, GAS7, DRP2, GOLGA8K, MTUS1, TBKBP1, PRPF38B, ZMIZ1, BNC2, ACTBL2, SPTLC2, LDHAL6A, ST3GAL5, HSP90AB1, NRXN2, GAPDH, WDR17, DGCR2, CLPB, RAPGEF1, AK9, SAC3D1, SLC12A2, CLSTN3, HK1, PDCD6IP, SCYL3, PAM16, ETS1, KRT31, MRPL46, RTRAF, ATP13A4, TRIP10, KRT74, CCT6B, RPLP0, DEF6, C9orf78, H2BC4, KRT6B, PRUNE2, CSNK2A2, MYO9A, ACTA2, AP1B1, LUC7L2, TPM4, SULF2, CDK11A, GOLGA3, CKMT2, MCTS2, KRT32, HSF2BP, TXLNB, ZNF619, XTBD1, KATNAL1, SDCBP2, PPL, GSTP1, MASTL, MRM3, NOXA1, SRCAP, EIF3F, CNOT6, KRT13, VPS4A, DRG1, TBXA2R, PRKAR1B, MAP3K5, ENO3, R3HDM1, GNG2, FAM170A, RUNDC1, FRMPD2, PLCB4, MAGOHB, NIPSNAP2, MYO1C, PRRC2B, DDB1, HNRNPA2B1, UBR3, ABCA13, CT47A1, LGALS8, TBC1D4, MAEL, HBA2, NRK, NAP1L4, SNRPB, CSTF2, FAM149A, PLCB3, CSNK2A3, BCHE, ACTN2, PTPN23, KRT12, GSTM3, NETO1, KRT3, DMD, TEX35, REPS1, UPF3B, NT5C3B, ABI1, KRT24, AGR3, UBA3, MCM5, GSPT1, LDHA, RPSA, RPS27A, CAPN9, FAM124A, TENT2, SACS, NMI, H3-4, BCAT1, TRAPPC8, KRT33B, GFAP, CAVIN1, KRT5, ODF2L, KRT25, METTL16, PARP9, AARD, AKR1C3, ZMPSTE24, KRT2, DAB1, GCC2, WAPL, AUTS2, CNTRL, UTS2, U2AF2, CCT3, HSPA1B, PCBP4, HSPA6, C8B, CTPS1, PCM1, NSD2, ATP2A3, INA, CFAP54, HLA-DPB1, EIF2B3, DPF1, WDR47, HNRNPM, NEUROD1, PSMD14, PNPT1, NME2, GABPA, MYL6, HNRNPA1, TMTC1, TUBA8, ECEL1, KANK4, SFTA2, KRT1, MRPL57, RPS10, GSPT2, GRID1, IFFO1, TUBB4B, KRT72, S100A11, HSPA8, TKT, GSTA4, CFAP44, CABP1, S100A16, RPS3, H2BC12L, PPIAL4F, GSDMD, MCM9, ALDH1B1, SNRPN, EIF1, GRIP1, PPIA, POTEJ, EIF3I, PPIAL4A, TUBB4A, VCP, BAG1, KANK3, VTN, TUBA4A, BAG2, SH3TC2, NQO1, KRT27, CCDC170, ABCF1, TRIM32, ALYREF, TAOK2, SNRPE, DDX5, RDX, VPS4B, DENND4C, DES, EEF1A2, TICRR, LDHB, DCAF15, NPM1, IRS2, HNRNPUL1, SLC28A2, SLC25A6, MYL6B, TEX9, CTNND1, SUB1, EEF1G, ATP5IF1, HPGD, MYL1, PPIB, GBF1, GTF2F1, BTN1A1, ALDH3A1, KRT17, IPO11, CDH3, CSNK2A1, TUBA1B, EIF3B, SBF1, S100A13, VPS13D, MDH2, NEBL, AGR2, NAP1L1, PFKP, H3-5, CDK11B, BBS12, PFKL, ZNF483, IGHMBP2, FANCC, TRIM43, VAV3, IGSF22, ARAP2, RYR2, NMT1, FAM184B, HPS6, RPL13, EIF1B, KRT84, TUBAL3, RP1, RUNDC3B, BTBD16, SYCE2, HSPA9, CREB3L2, ZNF529, VIM, KRT20, TTC7B, CCDC78, PRPH, BAIAP2, H2BC14, S100A6, SIPA1L3, TUBA3C, H2BC26, H2BC1, IFT122, RFWD3, ARHGEF40, EIF2S2, SPICE1, MASP2, TET3, DBN1, HKDC1, KIF2C, ACTN3, HBA1, CDC5L, CAMSAP3, AKR1B10, DYNC1H1, NMT2, RUVBL2, PTF1A, H2BC5, IQGAP1, CAND2, H2BC12, ANKRD46, KRT76, HMCN2, FAM178B, SRSF8, PDP2, EIF4B, AHCYL2, EIF3L, FGB, IL12A, KRT7, ITGB7, SYNRG, SMG1, DRICH1, EIF3A, PRDX2, PRDX1, CEP44, HSPBP1, TPM2, H2BC11, GNG10, RPS19, SLC25A5, NAA11, KIF5C, NEFH, PRSS3, KRT75, H2BC21, CNNM3, PGAM4, GRIN2C, PPP1CA, CDK5RAP2, TTC39A, SLK, RNF214, TUBA1A, GAPDHS, PRSS2, H2BC15, HSPA1L, KRT18, MRPS7, G2E3, TMEM207, DDX3X, DOCK6, GIMAP7, ENO2, FKBP3, EIF2AK2, CSTF2T, PPIAL4E, PCNT, KATNA1, UQCRHL, DLEC1, EIF5AL1, PPP2R3A, VPS35, HMGB2, FGF8, HEXIM1, PRKG2, MYH9, ANXA1, CAD, ESPL1, EIF2S1, KRT8, PRR36, RCC2, ACTN1, TMPRSS13, CFL1, EVPL, CTNNA2, KRT38, CDCA2, QARS1, KRT16, HSPA1A, ABCA3, MAPRE1, SRP9, IRF2, MCTS1, TANGO6, GSTM4, EIF2S3, SEPTIN9, SNRPC, SNRPA, IRAG2, IQGAP3, SLC25A4, PTPRK, PPIAL4H, TMEM44, EIF4A1, GOSR2, HSP90AA1, MUC16, PPIF, ADGRL1, PNMA5, PLEKHM1, HRNR, CACNA2D2, KRT19, MYH10, TACC3, EP400, SFPQ, UBB, NCKAP5, DHX16, ZMIZ2, SNRPD1, CCT2, DYNC1I2, FIBP, TUBB6, COL6A5, HSP90B1, PHKA2, CD24, FTO, NUDT21, WNK2, NDUFS5, NBPF6, BAZ1A, TBC1D32, PKD1, UBE2V1, GGN, KRT6A, TAOK1, TUBA1C, H3-3A, SPTBN5, ERCC1, ZNF644, ERP29, LZTS2, PLEKHA4, KRT78, DGKK, UBA52, POTEI, ACTC1, RELA, CPSF3, PDIA4, DHX15, GTF2A2, SNRNP70, PLXNB2, TCEA1, H2BC17, KRT26, ANKZF1, CTRB2, HYPK, KRT77, TUBA3D, ALDH3B1, YWHAZ, DIAPH2, CDCA8, SNRPF, GET4, RPS10-NUDT3, RDH5, PCYT1A, KCNJ1, VPS37A, RAB11FIP3, DNAH12, DDX17, SVIL, RGL2, AP2B1, KIF5B, ACTA1, HSPA2, STING1, SSBP1, KIF3A, SEMA6C, BRMS1L, PLCL2, PPIH, CKMT1A, APC2, LAMB1, SYCP1, CBR1, DHRS7, HNRNPA0, RAB11FIP4, H2BK1, URGCP, OTOA, ASB7, RPP40, ERCC6L2, KANK1, LUC7L3, HMGB1, ALDH3B2, PPID, PEDS1-UBE2V1, GSTM5, TRMT10C, CTPS2, HNRNPU, AKR1D1, WDR55, RPS25, BOP1, C4orf50, SLC25A31, CNOT6L, NEXN, HNRNPA1L3, GSTM2, RPLP2, ATOH1, DYNC1I1, HOOK1, GSAP, RNF17, TUBA4B, BOD1, HERC3, ACACB, TAOK3, PPIAL4C, SP100, EEF1A1, TOMM7, AHCYL1, PCDHGA2, EP300, GTF2E1, PPIAL4G, AXDND1, ALDH1A2, CGREF1, NF2, SRSF2, GJC3, EDEM1, PPIAL4D, S100P, LRRC47, PTPRT, RSL1D1, NSUN2, NCS1, NOB1, EIF5A, PTK6, DHRS7B, MSH3, SH3PXD2B, WDR3, INPP5F, NACA, PRR14L, UBE2V2, GSTM1, H2BC18, P4HA2, SNRPD3, PCBP1, MYO18B, MPP3, NUBPL, LYRM4, FLNA, WDR48, CLIP1, PGAM2, UPF3A, PCOLCE2, CARD9, HSPA5, CFAP210, HUS1, TTLL3, ALDH3A2, KRT14, NLRP14, NME1, HLTF, KMT2D, ERAL1, KMT5A, POLR2B, EIF1AX, NAA10, PDE7A, IRF1, KIF5A, MCM3, S100A10, EIF2S3B, PSPC1, ABI2, TCEA2, VEGFD, MINDY2, GMEB1, POLL, SLX9, NUDC, TPM1, NCAPD3, HNRNPA3, TEFM, FMN2, RASSF6, ALDH1A1, KCNH1, SNRPB2, AKR1C8, LAMA5, PGK2, EIF3G, MLYCD, WDR12, EDF1, SSRP1, TBC1D15, STAMBP, EZR, RBM39, TRAP1, NIPSNAP1, PKM, DCC, APOB, CREB3L1, EIF3H, PCBP2, OTUD1, MPP2, KRT10, CYC1, NEURL4, GPR149, PRPF3, HNRNPK, NBN, TUBB8B, MARS1, PA2G4, UTP25, TIMCC, SATB1, TUBA3E, ABCC11, ACTN4, SOWAHB, CPAMD8, BRCA1, RASAL3, YARS1, POU4F2, LUC7L, NBPF4, HSPD1, TUBB, DNHD1, CCDC88A, CAPSL, SRFBP1, PES1, SATB2, PRDX4, LAMC3, PKLR, RUVBL1, UBC, POTEF, PIM2, HBZ, GJC2, VPS53, U2SURP, C1QBP, TMIGD1, FNDC7, KRT222, NDUFS1, S100A4, MOAP1, BLTP2, TTBK2, RPS20, MAGOH, PLEC, H2BC9, EPC1, TMTC3, THAP3, KIAA1586, EXOC3, DDX42, ATP10B, KANK2, IARS2, SLMAP, H2BC3, BRK1, ATR, USP28, HLA-DPA1, ANO8, HOOK3, CFAP157, FERD3L, GOLGA8T, SKP1, PDE4DIP, SEC11C, SLC10A5, CBX3, LDHAL6B, TUBB1, DLC1, PPM1G, COG8, GTF3C1, TPM3, NUP210, PLEKHG2, USP49, GCNA, ARHGAP29, SMARCA1, LANCL1, KRT4, SLC24A1, NEUROD2, CCDC57, DSCAM, EEF1B2, GOLGA8H, RIPK3, VPS16, DPP9, GJC1, KRT71, KRT6C, EPS8L2, ARPC4-TTLL3, DDX3Y, MSN, ABCB9, UPB1, TUBB3, CPSF7, HSF1, APOA1, PRKD3, EIF5A2, SNAPC5, AKAP9, DCAF11, N4BP2L1, KATNAL2, SUPT4H1, DTX3L, DTD1, KRT73, ALDH1A3, NUCLEOLIN, SYVN1, ABCF2, CEP164, CTNNA1, GOLGA4, GTF2F2, CFL2, ANXA5, PGK1, KRT36, ALDH2, BTF3L4, NEUROD6, IPO8, PPIE, POLB, SYNE2, SMTN, NALF2, FOCAD, NME1-NME2, ACTB, CCNB1IP1, NONO, H3-7, TUBGCP2, PRODH, AP3D1, KRT37, AURKB, GPR156, ATG101, NPR2, ANKRD13B, CCDC66, POFUT1, H3C1, MNS1, SRRT, KRT28, AKR1C4, MTREX, COPS2, EFCAB6, TKTL2, EPG5, H3C15, NDC80, BTF3, SOX3, SMIM22, SPIRE1, CDS1, SRSF1, KIAA2013, FCHO2, KRT9, SETX, JMJD6, ARAP1, DCTPP1, RSF1, CCT6A, NME4, ABHD15, TRIM43B, PPFIBP2, ANXA4, TUBB2B, SAP130, GOLGA8J, PGAM1, RPS28, DOCK9, LSG1, BMERB1, ALDH9A1, DNAH9, DDX46, KRT15, EEF1D, PPP1CC, RMP64, FREM3, ANXA2, SLC26A11, PEX1, LDHC, MYL3, RPAP2, SLC25A24, TRPA1, VWA8, CFAP69, UTRN, ALMS1, EPHA5, POTEE, PLEKHG4, TBC1D10B, PHGDH, MORC1, RNF34, CENPM, IGF2, H2BC13, NCBP2, RANBP2, UBTF, DECR1, MAP3K10, PLCB1, ASAP2, OR1D2, CBX5, EIF4A3, SQOR, SNRPD2, PPP1CB, KDM4A, SLC4A2, CTTNBP2, LRPAP1, ARID4A, ITGB4, KRT79, CTRB1, CACYBP, TGM2, PDCD10, NBEAL2, AKR1C2, JAK2, PELO, CREBBP, MSH6, PDGFRB, DLG5, HEXIM2, BAIAP2L1, TUBB2A, NACA2, PCBP3, TRIM77, ANKRD17, ACTG1, EIF4A2, GDAP1L1, ENO1, HYDIN, MYO19, H3-3B, LRRC59, ALB, ALDOB, TJP1, CYP4F22, ATG2B, PGR, SQSTM1, PIP4K2C, TRIM52, E2F4, EMILIN3, INCENP, EIF1AY, CBR3, MERTK, METTL26, AKR1C1, MATN4, ANKRD13A, SNRPG, ILK, MAP2, PDCD6, CASK, KRT35, UQCRH, SLC12A1, CORO7-PAM16, INF2, GIGYF1, DNAH6, ACTG2, KLHDC10, FCHSD1, PRSS1, GOLGB1, AMDHD1, ARMH3, CSPG5, DNAJA1, ALOXE3, MYH11, PPIL3, DDX4, CROCC, DST, DR1, TUBB8
Column: 10565_2024_9918_MOESM4_ESM.xlsx-Supplementary_Table4-Gene

Paper: PMC11408563
